Paper: PMC13633391
Gene lists read by software from the paper's tables and supplementary files (Rummagene). Names were converted to human gene symbols, whatever the organism studied; row order is not kept.

Column: v1.xml-TABLE_1-ID
Genes (8): C12orf57, C2, C3, C4A, C5, C6, C7, C9

Column: v1.xml-TABLE_2-ID
Genes (10): ATP5PF, F10, F11, F12, F2, F3, F5, F7, F8, F9
